Paper: PMC10537301
Gene lists read by software from the paper's tables and supplementary files (Rummagene). Names were converted to human gene symbols, whatever the organism studied; row order is not kept.

Column: nutrients-15-03949.nxml--Genes
Caption: a complex network, three parameters were used: degree, closeness, and centrality between the nodes (**Table 2**)  List of genes with topological parameters (degree > 10)TP53AKT1ALBEGFRHSP90AA1TNFHRASSRCCASP3ESR1IGF1MMP9PTGS2RHOABCL2L1ANXA5PPARGMDM2MMP2MAPK8CATMAPK14KDRIGF1RSIRT1MAP2K1JAK2GSK3BIL2METPTPN11MCL1KITHMOX1AKT2XIAPRAF1CDK2TERTPARP1ABL1SERPINE1GSTP1SOD2MMP7ABCB1PRKCAERBB4ACEESR2CDK6PLAUNQO1MMP1TYMSFGFR1IGFBP3NOS2RAC1ABCG2AHREIF4EALKPIK3CGPLK1GARTLGALS3BRAFCTNNA1VDRADAM17CYP1B1ARG1AURKAFGFR2RHEBCSKGSTM1TGFBR2AXLCYP19A1SERPINA1DHFRCA9BCL2AHCYCXCR2TPI1MMP13EPHA2ELANEALOX5ABCC1PRKCEPON1TK1MMP12TTRMAPKAPK2GSTM2DAPK1RARBKIF5BCRYZPPIACES1IMPDH2FHITTNK2GPICDAGCSHMT1THRBCFBAZGP1PLA2G2ASLC6A3AKR1C1UCK2DUSP3SRMNQO2DOT1LCA12ATOX1TAP1ISG20
Genes (128): ABCB1 GSTM1 TNK2 PRKCE CA12 GSK3B ADAM17 BCL2L1 PLAU HMOX1 RAC1 CFB MMP9 XIAP GSTM2 ALOX5 MMP12 TNF KIT CDA TGFBR2 MMP1 CRYZ NOS2 ESR2 NQO1 CAT AZGP1 PLK1 GART CXCR2 VDR ALK ELANE ANXA5 DOT1L ABCG2 SRC SLC6A3 TAP1 IMPDH2 TPI1 AHR PLA2G2A PTPN11 LGALS3 MMP7 CES1 TP53 RAF1 SERPINE1 PPIA PARP1 SOD2 CYP19A1 HRAS AURKA EPHA2 UCK2 MDM2 IL2 DAPK1 PON1 DHFR CYP1B1 PTGS2 MCL1 CSK PRKCA MMP2 ATOX1 RHOA IGFBP3 MMP13 IGF1R TERT THRB HSP90AA1 IGF1 MAPK14 GSTP1 FHIT RHEB MAP2K1 NQO2 AKT1 TTR GPI FGFR2 KIF5B ALB CDK6 TK1 TYMS ISG20 MAPK8 CASP3 SRM AXL DUSP3 SIRT1 ABL1 ESR1 MET GC EGFR PIK3CG AKR1C1 JAK2 EIF4E SHMT1 FGFR1 CA9 BRAF SERPINA1 AKT2 CTNNA1 AHCY ARG1 ERBB4 KDR RARB PPARG ACE CDK2 BCL2 ABCC1 MAPKAPK2
